Gene lists read by software from the paper's tables and supplementary files (Rummagene). Names were converted to human gene symbols, whatever the organism studied; row order is not kept.

Genes (20): CSNK1E, GSK3B, RPS6KA3, CDK1, MAPK10, MAPK9, EEF2K, BRAF, CDK7, MAPK8, SGK1, CDK2, CDK12, AKT1, PAK4, PRKDC, MAPK14, CDK17, CDK4, MAPK3
Column: mmc7.xlsx-KEA2_-_Output-Node_Name
Caption: KEA2 enrichment results in comparison to abundance values obtained from our targeted T-loop assay (**Table S6**)  Table S6. Web-Based Kinase Activity Prediction, Related to Figure 2

Genes (16): CDK7, CDK1, CDK12, BRAF, MAPK3, MAPK8, PRKDC, MAPK9, MAPK10, CDK4, CDK2, EEF2K, PAK4, SGK1, RPS6KA3, AKT1
Column: mmc7.xlsx-KEA2_-_Output-Manning_Name
Caption: KEA2 enrichment results in comparison to abundance values obtained from our targeted T-loop assay (**Table S6**)  Table S6. Web-Based Kinase Activity Prediction, Related to Figure 2

Genes (99): CDK5, STK10, GRK1, STK26, MAPK12, MAPK14, GRK3, MAP2K1, CDK3, PAK4, CDK1, JAK2, MAPK8, ACTR2, SLK, NEK1, ZAP70, HIPK2, ITK, MAK, YES1, PDK2, ROCK1, STK25, CDK4, PRKAA2, MAP4K4, NLK, ROCK2, DAPK1, CDK2, PKD1, RPS6KA1, GRK4, CLK1, NEK2, CDK6, DAPK3, NTRK1, CDK7, MAPK10, BCKDK, MAPK9, MAP2K4, CDC42BPG, CLK3, PAK1, EGFR, GRK6, TLK2, MAP2K5, SGK1, PAK3, PAK6, CILK1, GRK2, MAP2K7, MAPK13, CLK4, RPS6KA6, MAPK1, MAPK11, MAP2K6, CLK2, FLT1, CAMK4, PRKDC, FLT3, MAPK7, MINK1, PRKCA, PRKAA1, CAMK2B, RPS6KA2, ATR, MAP2K3, KDR, NEK3, RPS6KA3, PAK2, TTK, TLK1, PKD2, CAMK2A, ATM, MAPK3, STK3, MST1, IGF1R, MOK, EIF2AK2, PRKCG, PRKCB, GRK5, NEK4, MAP2K2, STK11, HIPK1, CSNK1G1
Column: mmc7.xlsx-NetworKIN_output-id
Caption: KEA2 enrichment results in comparison to abundance values obtained from our targeted T-loop assay (**Table S6**)  Table S6. Web-Based Kinase Activity Prediction, Related to Figure 2

Genes (30): INSRR, PDK1, CLK2, TESK1, PKN3, DMPK, HIPK3, TESK2, CILK1, NLK, DYRK1B, MASTL, DYRK2, DYRK4, STK25, MLKL, TXK, NEK2, AAK1, TTN, MKNK2, MAK, CDK7, GAK, STK24, CDK11A, NEK6, CDK12, DYRK1A, DYRK3
Column: mmc9.xlsx-Sheet1-Kinase_Name
Caption: samples. The unbiased nature of the approach facilitates the detection of numerous understudied kinases (**Table S8**)  Table S8. Activation of Understudied Kinases, Related to Figures 1, 2, and 3

Paper: PMC6838672
